Paper: PMC4092929
Gene lists read by software from the paper's tables and supplementary files (Rummagene). Names were converted to human gene symbols, whatever the organism studied; row order is not kept.

Column: ajas-25-1-17-2.nxml--Unnamed_7
Caption: 11, 21, and two SNPs were associated with CWT, BFT, LMA, and Marb, respectively (**Table 1**)  The QTL and SNP position that were detected for carcass quality traits on BTA6 in HanwooGRID2HERC3SLIT2LOC782350LOC100138865COL25A1LOC100138489LOC784827ZNF518BBOD1LLOC100138549STK32B
Genes (7): BOD1L1 COL25A1 GRID2 HERC3 SLIT2 STK32B ZNF518B
